Source: Rummagene, which extracts columns of genes from supplementary tables. Genes are given as human symbols even where the study used another organism, and not in the table's order.

Genes (189): ANLN, APOBEC3B, ARHGAP11A, ARHGEF39, ASF1B, ASPM, ATAD2, AURKA, AURKB, BIRC5, BRCA1, BRCA2, BUB1, BUB1B, C1QL1, C21orf58, CARHSP1, CCDC150, CCDC34, CCNA2, CCNF, CDC25A, CDC25C, CDC45, CDCA2, CDCA3, CDCA4, CDCA5, CDCA8, CDK1, CDKN2C, CDT1, CENPA, CENPE, CENPF, CENPM, CENPN, CENPU, CENPW, CEP55, CIP2A, CIT, CKAP2L, CKS1B, CKS2, CLSPN, DEPDC1, DEPDC1B, DHFR, DIAPH3, DLGAP5, DNAJC9, DSCC1, DUT, DYNC2I2, E2F2, E2F7, E2F8, ECT2, EME1, ERCC6L, ESCO2, ESPL1, EXO1, EZH2, FAM111B, FANCI, FBXO43, FBXO5, FEN1, FOXM1, GGH, GTSE1, H1-1, H1-2, H1-3, H1-4, H1-5, H2AC11, H2AC12, H2AC13, H2AC14, H2AC16, H2AC17, H2AC20, H2AC21, H2AC4, H2AX, H2AZ1, H2AZ2, H2BC13, H2BC14, H2BC17, H2BC3, H2BC9, H3C2, H3C3, H3C4, H3C7, H3C8, H4C15, H4C3, H4C4, H4C8, H4C9, HASPIN, HJURP, HMGB1, HMGB2, HMGN2, HMMR, HROB, INCENP, KIF11, KIF14, KIF15, KIF18B, KIF20A, KIF22, KIF23, KIF24, KIF2C, KIF4A, KIFC1, KNL1, LMNB1, MCM10, MELK, MKI67, MND1, MTFR2, MXD3, MYBL2, NCAPG, NCAPG2, NCAPH, NDC80, NEIL3, NUF2, NUSAP1, ORC6, PBK, PCLAF, PCNA, PKMYT1, PLK4, POC1A, POLQ, PRC1, RACGAP1, RAD51, RAD51AP1, RAD54L, RECQL4, RRM1, RRM2, SAC3D1, SGO1, SGO2, SHCBP1, SKA1, SKA3, SMC2, SMC4, SPAG5, SPC24, SPC25, STIL, STMN1, TACC3, TCF19, TEDC2, TICRR, TK1, TMEM106C, TMPO, TOP2A, TPX2, TRIP13, TTK, TUBA1B, TUBB, TUBB4B, TYMS, UBE2C, UBE2T, UHRF1, WDR62, ZWINT
Column: 41592_2025_2793_MOESM5_ESM.xlsx-S2_-_cGEP_Top_Genes-Unnamed_36

Genes (170): ACTB, ACTG1, ADA, AKIRIN2, ALOX5AP, ANXA2, ANXA5, APOBEC3B, APOBEC3G, APOBEC3H, ARHGAP10, ARHGDIB, ARPC2, ARPC3, ATP5F1A, ATP5F1C, ATP5F1E, ATP5MC2, ATP5MG, B2M, BATF3, BCAT1, BLVRA, BTF3, C12orf75, C20orf204, CALM3, CAPZB, CASP4, CAVIN3, CCDC167, CCDC50, CCL5, CD2, CD52, CD70, CD74, CD86, CD99, CDCA7, CDKN2A, CEMIP2, CEND1, CFL1, CIITA, CKS2, CLIC1, CORO1A, COTL1, COX5A, CPNE2, CPNE7, CTSH, DBI, DUSP4, ELOVL5, ETV1, ETV7, EZH2, FABP5, FAS, FYB1, GAPDH, GBP4, GBP5, GMFG, GSTK1, GYG1, GYPC, GZMA, GZMH, GZMK, H2AZ1, HELLS, HIGD2A, HLA-A, HLA-B, HLA-C, HLA-DMA, HLA-DMB, HLA-DOA, HLA-DPA1, HLA-DPB1, HLA-DQA1, HLA-DQA2, HLA-DQB1, HLA-DQB2, HLA-DRA, HLA-DRB1, HLA-DRB5, HMGB1, HMGB2, HMGB3, HOPX, IDH2, IFI27L2, IFNG, IL32, ISG20, ITGB1, ITM2A, JAKMIP1, JPT1, LGALS1, LGALS3, LIMD2, LIME1, LMNB1, LSP1, MPST, MSC, MT1E, MYL6, NEIL3, NIBAN1, NPDC1, OASL, OAZ1, PALM2AKAP2, PARK7, PDIA6, PDLIM1, PFN1, PLAAT4, PMAIP1, PPA1, PRDX1, PSMB10, PSMB3, PSMB8, PSMB9, PSME1, PSME2, PTPRN2, PTRHD1, PTTG1, RBPJ, REC8, RGS1, S100A4, S100A6, SEC11C, SEM1, SH3BGRL3, SKA2, SLC1A4, SLC25A3, SLC27A2, SLF1, SMC4, SQOR, STAT1, STING1, SUB1, SUMO2, TAP1, TESC, TMSB10, TMSB4X, TNFRSF8, TOX2, TRIR, TXN, TYMP, UBE2L6, UCP2, VOPP1, YWHAB, YWHAQ, ZBTB32
Column: 41592_2025_2793_MOESM5_ESM.xlsx-S2_-_cGEP_Top_Genes-Unnamed_37

Genes (193): ADISSP, AHCY, AHSA1, AIMP2, APEX1, APRT, ATIC, ATP5F1B, ATP5MC1, ATP5MC3, BATF3, BOP1, BZW2, C1QBP, CACYBP, CALR, CCDC86, CCT2, CCT3, CCT4, CCT5, CCT6A, CCT7, CCT8, CHCHD2, CMSS1, CNBP, COX5A, CYC1, CYCS, DCTPP1, DDX21, DDX39A, DKC1, EBNA1BP2, EEF1B2, EEF1E1, EIF1AX, EIF2S1, EIF2S2, EIF4A1, EIF5A, ENO1, ERH, EXOSC5, FABP5, FAM174C, FBL, FKBP4, GADD45GIP1, GAPDH, GNL3, GPATCH4, GSTP1, GTF3A, GTF3C6, HMGA1, HNRNPA1, HNRNPAB, HNRNPDL, HPDL, HSP90AA1, HSP90AB1, HSP90B1, HSPA5, HSPA8, HSPD1, HSPE1, HSPH1, IFRD2, ILF2, IMP4, IMPDH2, ISOC2, LDHA, LDHB, LSM7, METTL1, MICOS13, MIF, MRPL12, MRPL13, MRPL15, MRPL20, MRPL3, MRPL4, MRPL51, MRPS12, MRPS34, MRTO4, MTCH2, MYDGF, NDUFAB1, NDUFS6, NHP2, NME1, NME2, NOL7, NOLC1, NOP16, NOP56, NPM1, NPM3, NPW, NUCLEOLIN, ODC1, PA2G4, PAICS, PAK1IP1, PARK7, PDCD5, PDIA6, PEBP1, PGAM1, PGK1, PHB1, PKM, POLD2, POMP, PPA1, PPIA, PPIB, PPP1R14B, PRDX1, PRDX3, PRDX4, PRELID1, PRMT1, PSAT1, PSMA2, PSMA3, PSMA4, PSMA5, PSMA7, PSMB2, PSMB6, PSME2, PTGES3, PTMA, PYCR1, RAN, RANBP1, RBM3, RBM8A, RPF2, RPL22L1, RPL35, RPL5, RPL8, RPLP0, RPS2, RSL1D1, RUVBL1, SDF2L1, SERBP1, SET, SLC25A3, SLC25A5, SLIRP, SNRPD1, SNRPE, SNRPF, SNRPG, SNU13, SOD1, SRM, SSB, SSBP1, STIP1, STOML2, SYNCRIP, TCP1, TIMM10, TIMM13, TIMM8B, TKT, TOMM22, TOMM40, TPI1, TRAP1, TUBA1C, TUBB3, TUFM, TXN, TXNDC17, UCK2, UQCC2, VDAC1, WARS1, WDR43, YBX1, YWHAE, ZNF593
Column: 41592_2025_2793_MOESM5_ESM.xlsx-S2_-_cGEP_Top_Genes-Unnamed_38

Genes (200): ACP5, ADTRP, AFAP1L2, AIF1, ALDOA, ANXA5, APBB2, APOBEC3C, APOBEC3G, ARL3, ARPC1B, ASCL1, ATP9A, BAX, BCAT1, BCL3, BST2, BTNL8, BTNL9, CADM1, CALR, CARHSP1, CBLB, CCL23, CCL3, CCNA2, CCR1, CCR2, CCR5, CD2, CD200R1, CD247, CD27, CD2BP2, CD38, CD3D, CD4, CD59, CD7, CD70, CD74, CD82, CD86, CDK2AP2, CHI3L2, CHST12, CKAP2L, CLIC1, CORO1A, COTL1, CST7, CTAG2, CTLA4, CTSB, CTSC, CXCR6, DGKI, DNM2, DUSP16, DUSP4, DUSP5, EID1, ENO1, ENTPD1, ETV7, F2R, FABP5, FAM3C, FKBP1A, FLT1, FOXB1, FXYD2, GALM, GAPDH, GBP2, GBP4, GEM, GIMAP4, GLDC, GNB4, GNLY, GTPBP8, GZMA, GZMB, GZMH, GZMK, HAPLN3, HAVCR2, HIVEP1, HLA-A, HLA-DMA, HLA-DRB1, HMOX1, HNRNPLL, HSP90B1, IFI27L2, IGF2R, IGFLR1, IL10, IL2RG, IRX3, ITGA2, KCNK1, KIAA0319L, LAG3, LAT, LBH, LIMD2, LIMS1, LRRC28, LSP1, LY6E, LYST, MAL, MAP1LC3A, MCM5, MCTP2, MTSS1, MYL6, MYL6B, MZB1, NAB1, NAMPT, NDFIP2, NKG7, NOP58, NPDC1, PARK7, PDCD1, PDIA6, PGAM1, PHLDA1, PHLDA3, PKM, PPIB, PPM1G, PPP1CA, PRDM1, PRDX5, PRF1, PSMB10, PSMB2, PSMB3, PSMB9, PSME2, PTMS, PTPN3, PTPN6, PTPRCAP, PYCARD, RAB27A, RAB38, RAC2, RALA, RDH10, RNASEK, SCAMP2, SDF2L1, SEMA4A, SERP2, SERPINB1, SH2D2A, SIRPG, SLC1A4, SLC27A2, SLC2A8, SMIM43, SNAP47, SNX18, SNX9, SPN, SSR4, STAT3, STX11, SUB1, SUMO2, SYNGR2, TIMD4, TLL1, TMBIM6, TNFRSF1B, TNFRSF9, TNIP3, TNS3, TP53INP1, TP63, TPI1, TRPS1, TSC22D1, TSHR, TSHZ2, TUBB6, TXK, UBE2E3, UBE2V1, VCAM1, WARS1, ZBED2, ZBTB32, ZNF79
Column: 41592_2025_2793_MOESM5_ESM.xlsx-S2_-_cGEP_Top_Genes-Unnamed_39

Genes (160): ACTG1, ADORA2B, AFF3, ALCAM, ANKRD10, ANTXR2, ANXA2, ARHGDIB, ARPC2, ARPC5, BICDL1, BMERB1, BRD7, BTNL8, BTNL9, C6orf141, CAPG, CARHSP1, CAST, CAV1, CBLB, CCDC141, CD27, CD28, CD38, CD74, CD81, CHI3L2, CHST4, CLDND1, CLIC1, CNIH1, CNN2, CNR2, COL19A1, COTL1, CPNE2, CRYM, CSTB, CTLA4, CXCR6, DBN1, DCLRE1A, DENND2D, DOK5, DTHD1, EOMES, ETV1, FABP5, FASLG, FCMR, FGFR1, FXYD2, GBP2, GDF10, GFOD1, GMFG, GNA12, GNB4, GPR183, GTSF1L, GYPC, GZMK, HAVCR2, HBS1L, HLA-DMA, HLA-DRA, HMOX1, ID3, IFT25, IL10, IL19, IRAG2, ISG20, ITGAE, KCNN4, LAT, LAYN, LGALS3, LGALS9B, LGALS9C, LIMD2, LRBA, LYST, MCM5, MET, MPP1, MRPS6, MT1E, MT1F, MT2A, MYB, MYBL2, MYL6B, MYO7B, NCOA1, NDFIP2, NMU, NPBWR1, NREP, NRIP3, NUCB2, OGN, PACSIN1, PALM2AKAP2, PECAM1, PFN1, PGM2L1, PHACTR2, PHF21B, PHLDA1, PMAIP1, PON3, POP4, POU2AF1, PPM1G, PPP1R12B, PRDM8, PTK7, PTPN14, PTPN3, PTPRG, QPRT, RAB27A, RAB37, RAC2, RCSD1, RGS6, RNASEH2B, RNF19A, S100A6, S1PR4, SEPTIN6, SERP2, SESN3, SESTD1, SFRP4, SH2D1A, SLC9A2, SLN, SMCO4, SMIM43, SPTBN1, SRGN, SUB1, TACSTD2, TAGLN3, TCN1, TIGIT, TIMD4, TMSB4X, TOX2, TPP1, TPSD1, TTN, WIPF1, WNT3, YWHAH, ZBTB32, ZNF704
Column: 41592_2025_2793_MOESM5_ESM.xlsx-S2_-_cGEP_Top_Genes-Unnamed_40

Genes (184): ACOT7, ADGRE5, AGPAT4, AHNAK, AHR, AKAP13, AMD1, ANKRD28, ANTXR2, ANXA1, ANXA2, ARHGDIA, ARHGEF40, ARL4A, ARL4C, ATP1A1, ATP2B1, ATP2B4, BCLAF1, BHLHE40, C16orf54, CA5B, CALM1, CALM2, CAMKV, CAST, CCDC167, CD44, CD99, CDC14A, CDC42, CDKN1A, CDKN2D, CFAP126, CFAP20, CFAP210, CFAP298, CORO7, CRIP1, CRIP2, CRY1, CSRNP1, CYSTM1, CYTH1, DDX3X, DENND4A, DNAJA1, DUSP1, DUSP10, DYNLL1, EEIG2, EEPD1, EFHD2, EHD4, EIF1, EMP1, EMP3, ESYT2, ETS1, EZR, FAM107B, FAS, FOS, FOSB, FTH1, GAPDH, GATA3, GLUD1, GNAI3, GNG2, GOLGB1, GPR183, H3-3B, HIPK1, HPCAL4, HSPA5, HSPA8, IDS, IFFO2, IFT57, IL5RA, IQGAP1, ITGB1, IVNS1ABP, JMJD1C, JPT1, JUND, KDM2A, KDM6B, KLF10, KLF2, KLF3, KLF4, KLF6, LDHA, LDLR, LGALS1, LMNA, LRRFIP1, MAP1A, MAP9, MAPRE2, MCL1, MED25, MED31, MLF1, MOK, MPC2, MTSS1, MYADM, NEU1, NFKB1, NIBAN1, ODC1, ORAI1, PBXIP1, PCSK1N, PER1, PERP, PGM2L1, PHLDA1, PIM3, PLEC, PLK3, PLP2, PNP, PPP1CB, PPP1R15A, PRNP, PRXL2C, PTGER4, PTGES3, RAB11FIP1, RALGDS, RARA, RASGEF1B, RFX2, RGCC, RPGR, RRP12, S100A10, S100A11, S100A4, S100A6, SAMHD1, SBDS, SDCBP, SEPTIN11, SH3BGRL3, SMAD7, SQSTM1, SRGN, SYNE2, TAGAP, TAGLN2, TEDC1, TENT5C, TGFB1, TMEM43, TMEM67, TMX4, TNFAIP3, TOB1, TPPP, TSC22D3, TSPAN2, TUBA1A, TUBA1B, TUBA1C, TUBB2A, TUBB4B, TXN, UBC, UBE2S, UCP2, UFC1, VIM, WEE1, YPEL5, YWHAH, YWHAQ, YWHAZ, ZC3H12D, ZFP36
Column: 41592_2025_2793_MOESM5_ESM.xlsx-S2_-_cGEP_Top_Genes-Unnamed_41

Genes (147): ADAM32, ALYREF, APOBEC3H, ATCAY, ATP6V0D2, BATF3, BCL3, BHLHE40, BIRC5, C11orf86, C3orf49, C9orf50, CAVIN3, CCDC27, CCNA1, CCNE1, CD9, CDKN1A, CDT1, CEMIP2, CENPN, CENPW, CFAP58, CRYBG1, CXCL13, CYP1A1, DDIT3, DDIT4, DUSP2, DUSP5, E2F1, E2F2, ELL2, ESCO2, EXO1, FABP5, FAM181B, FAM81A, FAXC, FLNA, FOSL2, GADD45A, GAL, GALR3, GAPDH, GNA15, GNG4, GRHL3, H1-1, H1-5, H2AB1, H2AZ1, H2AZ2, H3-3B, H3C12, H3C2, H4C3, HES5, HMGB1, HMGB2, HMGB3, HSPE1, ID2, IGFBP5, IGSF3, IL17F, KCNK7, KIF26A, LEUTX, LGALS1, LITAF, LRRC26, MAFF, MAP3K8, MCAM, METRNL, MIDN, MPO, MT-CO2, MT-CO3, MT1A, MT1E, MT1F, MT1G, MT1H, MT1M, MT1X, MT2A, MT3, MXD4, MYBL2, MYBPC1, NFIL3, NFKB1, NFKBIA, NINJ1, OSER1, PCLAF, PDLIM3, PDLIM4, PGA3, PHF19, PIM3, PIWIL1, PLAAT5, POLQ, PPP1R3G, PRDM1, PREX2, PRR11, PSMB11, RBM38, REG1A, RPL37A, RUNX3, S100A10, S100A4, S100A6, SCGB1A1, SCN9A, SGO1, SLC28A3, SLC30A1, SLC30A2, SLCO4A1, SQSTM1, SRSF3, STC2, SUB1, SYNGR4, SYT7, TAMALIN, TGFB1, TLE5, TMPRSS11B, TMSB10, TNC, TOB1, TROAP, TUBA4A, TUBB3, TUBB6, TXN, UNC80, YBX2, ZFP36, ZFP36L2
Column: 41592_2025_2793_MOESM5_ESM.xlsx-S2_-_cGEP_Top_Genes-Unnamed_42

Genes (168): ABCC3, ABLIM3, ACRBP, AKAP19, ALOX12, ANXA3, AQP10, AR, BEND2, BMP6, C19orf33, CA2, CABP5, CALD1, CAVIN2, CD151, CD68, CD9, CETP, CFAP161, CFAP210, CHST8, CLDN5, CLEC1B, CLU, CMTM5, CNN1, CRACD, CST3, CTDSPL, CTSA, CTTN, CXCL5, DAB2, DMTN, DRC7, EGF, ELOVL7, ENKUR, ESAM, F13A1, F2RL3, FAXDC2, FCER1G, FRMD3, FSTL1, FTH1, GAS2L1, GFI1B, GLYATL2, GMPR, GNAZ, GNG11, GP1BA, GP1BB, GP6, GP9, GRB14, GSN, GSTA1, GUCY1A1, H2AC6, H2BC11, H3C10, H4C8, HBE1, HBG2, HGD, IGF2BP3, ITGA2B, ITGB3, ITGB5, LGALS12, LGALSL, LHFPL6, LTBP1, LY6G6F, MAOB, MAP3K7CL, MARCHF2, MEIS1, MFAP3L, MFSD2B, MGLL, MMD, MMP1, MMRN1, MPIG6B, MPL, MPP1, MSRB3, MTURN, MYL4, MYL9, MYLK, NCOA4, NEURL3, NFE2, NRGN, OAZ1, OST4, P2RX1, PARVB, PCSK6, PDE5A, PDGFA, PDLIM1, PDZK1IP1, PEAR1, PF4, PF4V1, PGRMC1, PIEZO2, PPBP, PPP1R14A, PRKAR2B, PROS1, PTCRA, PTGS1, PTPRN, PVALB, RAB27B, RAB31, RAB32, RBPMS2, RGS18, RGS6, RUFY1, SAMD14, SCN1B, SEC14L5, SELP, SEPTIN5, SH3BGRL2, SMCO2, SMIM5, SMOX, SNCA, SNN, SPARC, SPOCD1, SPX, STON2, SYTL4, TAGLN2, TAL1, TDRP, TFPI, THBS1, TIMP1, TLN1, TMEM158, TMEM40, TNNI3, TNS1, TPM1, TPM4, TRAPPC3L, TREML1, TRIM58, TSPAN9, TST, TUBA8, TUBB1, VCL, VEPH1, YWHAH, ZNF185
Column: 41592_2025_2793_MOESM5_ESM.xlsx-S2_-_cGEP_Top_Genes-Unnamed_43

Genes (144): AIF1, ALDH2, APLP2, APOBEC3A, ASGR1, C1QA, C1QB, C5AR1, CCL3, CCL3L1, CCL7, CD14, CD163, CD300E, CD302, CD36, CD68, CD74, CD93, CDA, CEBPD, CFD, CLEC12A, CLEC7A, CPVL, CREB5, CSF3R, CST3, CSTA, CTSD, CTSS, CTSZ, CXCL8, CYBB, DDX21, DMXL2, DUSP6, EREG, FCER1G, FCGR1A, FCGR2A, FCN1, FGL2, FOLR3, FPR1, FTH1, FTL, G0S2, GRN, H1-3, H1-4, HCK, HIF1A, HK3, HLA-DQB1, HLA-DRA, HLA-DRB1, HLA-DRB5, HMOX1, IER3, IFI30, IFITM3, IGSF6, IL1B, IL1R2, IRAK3, ITGAX, KCTD12, LGALS2, LILRA2, LILRA5, LILRB2, LILRB3, LRP1, LRRK2, LST1, LYN, LYZ, MACROH2A1, MAFB, MARCHF1, MARCKS, MEF2C, MGST1, MNDA, MPEG1, MS4A6A, MS4A7, MT-CO1, MT-CO2, MT-CO3, MT-CYB, MT-ND1, MT-ND2, MT-ND4, MT-ND4L, NAMPT, NCF1, NCF2, NFKBIZ, NLRP3, PILRA, PLAUR, PLBD1, PLXDC2, PRAM1, PSAP, PTPRE, RAB31, RBM39, RBP7, RETN, RNASE2, S100A11, S100A12, S100A6, S100A8, S100A9, SARAF, SAT1, SERPINA1, SF1, SLC11A1, SLC7A7, SLC8A1, SOD2, SPI1, SRSF10, STAB1, STXBP2, SYK, THBS1, TKT, TMEM176B, TNFAIP2, TNFAIP6, TNFSF13B, TOMM6, TSPO, TYMP, TYROBP, USP15, VCAN, ZEB2
Column: 41592_2025_2793_MOESM5_ESM.xlsx-S2_-_cGEP_Top_Genes-Unnamed_44

Genes (169): ABCB4, ADAM28, AFF3, AICDA, ARHGAP24, BACE2, BANK1, BASP1, BCL11A, BHLHE41, BLK, BLNK, BTK, BTN1A1, CBFA2T3, CCL17, CCL19, CD180, CD19, CD22, CD24, CD40, CD74, CD79A, CD79B, CD83, CD86, CDH22, CIITA, CLEC17A, CLEC4C, CNTNAP2, COBLL1, COL19A1, COL4A3, COL4A4, COL9A3, CPNE5, CR1, CR2, CXCL9, CYBB, DCLK2, DENND5B, DERL3, DGKG, DIRAS1, DNAAF19, DOK3, DOK7, EBF1, ESPNL, FAM177B, FCER2, FCGR2B, FCRL1, FCRL2, FCRL4, FCRL5, FCRLA, FFAR1, FGD2, FRG2C, GAB1, GABRR3, GAPT, GNG7, GPM6A, GRIK2, GRK3, GUCY2C, HHEX, HLA-DOB, HLA-DRA, HLA-G, HTR3A, HVCN1, IL13RA1, IRF8, JADE3, JCHAIN, KCNH8, KHDRBS2, KLHL14, KMO, KRT5, KYNU, LCN8, LILRA4, LIMCH1, LPAR3, LRFN5, LRRK1, LRRK2, LY86, LYN, MACROD2, MALRD1, MARCHF1, MARCKS, MEF2C, MS4A1, MS4A7, MT-CO2, MT-CO3, MT-CYB, MT-ND1, MT-ND2, MT-ND3, MT-ND4, MT-ND4L, MZB1, NCF1, NIBAN3, P2RY6, PAX5, PCDH9, PHACTR1, PKHD1L1, PKIG, PLD4, PLEKHG7, PNOC, POU2AF1, POU2F2, PPP1R14A, RAB31, RALGPS2, RASGRF1, RASSF6, RHEX, RPS4Y2, RUBCNL, SCIMP, SCN4A, SCRN1, SDR16C5, SHD, SHISA8, SIGLEC14, SIGLEC6, SMIM14, SNX22, SPI1, SPIB, SPMAP1, SSPN, STAP1, STX7, SWAP70, SYK, SYT1, TBC1D9, TCF4, TCL1A, TEX9, TLR10, TLR7, TNFRSF13B, TNFRSF13C, TNFRSF17, TRIM55, UGT2B17, USP6NL, VPREB3, WDFY4, WNT16, ZNF608, ZNF804A
Column: 41592_2025_2793_MOESM5_ESM.xlsx-S2_-_cGEP_Top_Genes-Unnamed_45

Genes (186): A2M, ABCA8, ABI3BP, ADAMTS5, ADIRF, AEBP1, AGR2, ANGPTL2, APOC1, APOE, AQP1, ARHGAP28, ASPN, ATP5PO, BGN, C11orf96, C1QA, C1QB, C1R, C1S, C3, C7, CALD1, CAV1, CAVIN1, CCDC80, CCL19, CCL2, CCL21, CCL26, CCN1, CCN2, CCN5, CD9, CFD, CFI, CHGA, CLU, CLUL1, CNN3, COL11A1, COL12A1, COL14A1, COL15A1, COL1A1, COL1A2, COL3A1, COL4A1, COL4A2, COL5A2, COL6A1, COL6A2, COL6A3, COMP, COX7A1, COXFA4L2, CPB1, CREB5, CRTAC1, CST3, CTRC, CTSK, CXCL12, CYP1B1, DAB2, DCN, DEFB1, DEPP1, DPT, DPYSL3, DST, EFEMP1, ELN, FAP, FBLN1, FBN1, FN1, FSTL1, FTL, GALNT15, GNG11, GPNMB, GSN, HSPG2, HTRA1, HTRA3, IFITM3, IGFBP4, IGFBP5, IGFBP6, IGFBP7, IGLL5, ISLR, ITGB5, ITGB8, ITGBL1, KCNE4, LAMA4, LAMB2, LCN2, LRP1, LTBP1, LUM, MEIS2, MFAP4, MFAP5, MGP, MMP11, MMP14, MMP2, MMP3, MMP7, MT-ATP6, MT-CO3, MT-ND1, MT-ND2, MT-ND4, MT1M, MXRA5, MXRA8, MYL9, NNMT, NOTCH3, NOVA1, NR2F2, NUPR1, OLFM4, PCOLCE, PDGFRA, PDK4, PHACTR3, PLA2G2A, PLAC9, PLPP3, PLTP, PLVAP, PMP22, POSTN, PPIC, PRELP, PRG4, PRRX1, RAB13, RARRES2, RCN3, RNASE1, S100A13, SCARA5, SCG3, SCGN, SDC2, SELENOP, SEMA3C, SERPINF1, SERPING1, SFRP2, SFRP4, SMOC2, SOD3, SPARC, SPARCL1, SPINK1, SPP1, SST, STEAP4, SULF1, SYT8, TAGLN, TCIM, TFPI, THBS2, THBS4, THY1, TIMP1, TIMP2, TIMP3, TM4SF1, TMEM196, TMEM45A, TNC, TNXB, TPM2, TPPP3, TTR, UACA, VCAN
Column: 41592_2025_2793_MOESM5_ESM.xlsx-S2_-_cGEP_Top_Genes-Unnamed_46

Genes (153): ADIPOR1, AHSP, ALAS2, ALDH1L1, ANKRD2, ANKRD34B, ARHGAP42, ASB9, ATP5ME, ATP5MGL, ATP5MJ, BAG1, BCL2L1, BLVRB, BNIP3L, C1orf226, CA1, CA2, CCDC198, CCL23, CCL25, CDH16, CEACAM8, CIMIP2A, CMBL, COL6A6, COL8A1, CPLANE1, CR1L, CRISP3, CRTAC1, CSKMT, CYP4F3, DCAF12, DEPP1, DMTN, DPEP1, EIF2S3B, EIPR1, EPB42, FABP7, FBXO7, FGF2, FKBP8, FMO1, FOXL1, FRZB, GATA1, GDF9, GGT6, GJA4, GLRX5, GMPR, GPR4, GRM1, GYPA, GYPB, GYPC, GZMH, H1-3, H2AC21, H3C4, H4C14, H4C3, HASPIN, HBA1, HBA2, HBB, HBD, HBG1, HBG2, HBM, HBQ1, HBZ, HEMGN, HEPN1, IFI27, IFIT1B, IGF2BP2, IZUMO1, KBTBD12, KCNH8, KLF1, KLRF1, LRMDA, LRRC4B, LYL1, MARCHF3, MARCHF8, MIMS2, MMP16, MPP1, MTSS2, MYL4, NALF1, NFE2, NFIX, NPRL3, NR6A1, OR5H14, PDZK1IP1, PGC, PHOSPHO1, PHYHIP, PJVK, PLA2G10, PLA2G5, PLAAT3, PLCB4, PLEK, PMFBP1, PNPLA1, POTEG, PTPRF, RAB3IL1, RAP1GAP, RGS6, RHAG, RNF10, RTL10, RUNDC3A, SATL1, SELENBP1, SEPTIN4, SLC25A37, SLC25A39, SLC4A1, SLC6A8, SMCO1, SMIM1, SMOX, SNCA, SOD3, SOX6, SPON2, SPTA1, SPTB, STRA6, STRADB, TAL1, TARS1, TCIM, TLCD4, TMEM125, TMOD1, TRIM10, TRIM58, TWIST1, TZMP1, XK, YBX3, YOD1, ZNF90
Column: 41592_2025_2793_MOESM5_ESM.xlsx-S2_-_cGEP_Top_Genes-Unnamed_47

Genes (193): AP3M2, AREG, ARID5A, ARID5B, ARL4C, ATG2A, ATP1B3, BCAS2, BHLHE40, BICDL1, BTG1, BTG2, BTG3, CCNH, CCNL1, CD55, CD69, CDKN1A, CDKN1B, CEBPB, CEBPZ, CEMIP2, CHD1, CHMP1B, CNOT6L, CREM, CRYBG1, CSNK1D, CSRNP1, CTH, CXCL16, CXCR4, CYCS, CYTIP, DDIT4, DDX21, DDX24, DDX3X, DNAJB1, DNAJB6, DNAJB9, DUSP1, DUSP2, DUSP4, DUSP5, DUSP8, DYNLT1, EIF1, EIF4A1, EIF5, ELF1, ELL2, EMD, EML4, ETF1, ETV3, EZR, FAM177A1, FOS, FOSL2, FTH1, FUS, G3BP2, GABARAPL1, GADD45A, GADD45B, GPR183, GSPT1, GTF2B, H3-3B, HERPUD1, HNRNPA0, HSPA5, ICOS, ID2, IDI1, IER2, IER5, IFNGR1, IFRD1, IRF2BP2, IRS2, ISCA1, JMJD6, JMY, JOSD1, JPT1, JUN, JUNB, JUND, KDM6B, KLF2, KPNA2, LDHA, LEPROTL1, LITAF, MAFF, MAP3K8, MAPK1IP1L, MCL1, METRNL, MIDN, MT2A, NAMPT, NFE2L2, NFKBIA, NFKBIZ, NR3C1, NR4A2, NR4A3, NSMCE3, NXT1, OSER1, OSM, PABPC1, PDCD4, PDCL3, PDE4B, PDE4D, PER1, PFKFB3, PIK3R1, PIM3, PLEKHA2, PLK3, PMAIP1, PNPLA8, PNRC1, POLR3E, PPP1CB, PTGER4, PTMA, PTP4A1, RANBP2, RBM38, RBM39, REL, RGCC, RGS1, RGS16, RGS2, RHOH, RNF125, RNF19A, RNMT, RUNX3, SAMSN1, SARAF, SAT1, SBDS, SC5D, SDCBP, SELENOK, SERTAD1, SFPQ, SGK1, SKIL, SLC2A3, SLC7A5, SMCHD1, SOCS1, SOCS3, SPOCK2, SPTY2D1, SRGN, SRSF2, SRSF7, STAT3, STK17B, SYAP1, SYTL3, TAMALIN, TENT5C, TIPARP, TNFAIP3, TOB1, TP53INP2, TSC22D3, TSPYL2, TUBA4A, TUBB2A, UBC, USP36, VPS37B, YPEL5, YWHAZ, ZBTB1, ZBTB10, ZBTB21, ZDBF2, ZFP36, ZFP36L2, ZNF331
Column: 41592_2025_2793_MOESM5_ESM.xlsx-S2_-_cGEP_Top_Genes-Unnamed_49

Genes (160): ABHD5, AMD1, AREG, ARL4A, ATF3, ATF4, BRD2, BTG1, BTG2, CCNH, CCNL1, CD69, CD83, CDKN1A, CHMP1B, CITED2, CLK1, COQ7, CSKMT, CSRNP1, CXCR4, CYCS, DDIT3, DDIT4, DDX3X, DDX5, DNAAF2, DNAJA1, DNAJB1, DUSP1, DUSP2, DUSP6, EGR1, EGR3, EGR4, EIF1, EIF4A1, EIF4A2, EIF4A3, EIF5, EPS8, FAM53C, FOS, FOSB, FUS, GADD45B, GADD45G, H1-10, H1-2, H1-3, H1-4, H2AC11, H2AC20, H2AX, H2AZ1, H2BC15, H2BC4, H3-3B, H3C1, H4C16, H4C3, HEXIM1, HNRNPA0, HOOK2, HSPA1B, HSPA2, HSPA5, ID1, ID2, IDS, IER2, IER3, IER5, IER5L, IFNG, IFRD1, IL23A, INTS6, IQCN, IRF1, JUN, JUNB, JUND, KDM6B, KLF10, KLF2, KLF6, MARCKSL1, MCL1, MEPCE, MIDN, MYLIP, NEU1, NFKBIA, NFKBIZ, NR4A1, NR4A2, ODC1, PHLDA1, PLK2, PLK3, PMAIP1, PNP, PNRC1, POLR2A, PPP1R10, PPP1R15A, PPP1R15B, PPP1R2C, RADX, RASD1, RBKS, RGS1, RGS2, RHOB, RSRP1, SAT1, SBDS, SDR42E2, SERTAD1, SGK1, SLC2A3, SLC38A2, SNAI1, SOCS1, SOCS3, SQSTM1, SRSF2, SRSF3, SRSF5, SRSF7, TAGAP, TBCC, TENT5C, TLE4, TMEM107, TNF, TNFAIP3, TOB1, TRA2B, TSC22D2, TSC22D3, TSPYL2, TSPYL4, TUBA1A, TUBA1B, TUBB2A, TUBB4B, UBB, UBC, UBE2S, WSB1, YME1L1, YPEL5, ZBTB10, ZC3H12A, ZFAND5, ZFP36, ZFP36L1, ZFP36L2
Column: 41592_2025_2793_MOESM5_ESM.xlsx-S2_-_cGEP_Top_Genes-Unnamed_50

Genes (143): AAK1, ACAP1, AHNAK, AKAP9, AKNA, ANK3, ANKRD11, ANKRD12, ANKRD36, ANKRD36C, ANKRD44, ARGLU1, ARID1B, ASH1L, ATM, ATP2B1, BCL11B, CASP8, CCNL1, CD84, CDC14A, CELF1, CELF2, CENATAC, CHD2, CWF19L2, DDHD1, DDX17, DOCK8, DYNC1H1, EML4, ENTPD4, FAM133B, FLNC, FRYL, FUS, GOLGA8A, GOLGA8B, GPRIN3, H2AC13, H4C6, HERC1, HNRNPH1, HSPB8, IKZF1, INPP5D, ITK, KANSL1, KMT2C, LENG8, LUC7L3, MACF1, MAML2, MBNL1, MDM4, MPHOSPH8, MSI2, MT-ATP6, MT-ATP8, MT-CO1, MT-CO2, MT-CO3, MT-CYB, MT-ND1, MT-ND2, MT-ND3, MT-ND4, MT-ND4L, MT-ND5, MT-ND6, MYBPC1, MYO1F, N4BP2L2, NKTR, NLRC5, NLRP1, NPIPB5, NUP210, OGA, OGT, PAG1, PARP15, PCM1, PCNX1, PCSK7, PDE3B, PDE7A, PGGHG, PHC3, PIEZO1, PNISR, PNN, PRP4K, PRRC2C, PTPRC, RBM25, RBM39, RBM5, RIC3, RICTOR, RIPOR2, RNF213, RNMT, RNPC3, RORA, RSRP1, SECISBP2, SERINC5, SF1, SFI1, SLC4A7, SMCHD1, SMG1, SON, SORL1, SPG7, SREK1, SRRM2, SRSF10, SRSF11, STK4, SUGP2, TC2N, TCF25, TMC8, TMEM259, TMEM63A, TNRC6B, TRIM56, TTC14, TUT4, USP15, USP34, UTRN, VPS13A, VPS13C, YIPF4, ZBTB20, ZMAT1, ZMYM2, ZNF207, ZNF292, ZRANB2
Column: 41592_2025_2793_MOESM5_ESM.xlsx-S2_-_cGEP_Top_Genes-Unnamed_51

Genes (191): ACIN1, ACTR2, AHNAK, AKAP13, AKAP9, AKNA, ANKRD11, ANKRD12, ANKRD36, ANKRD36C, ANKRD44, ANP32E, ARAP2, ARGLU1, ARHGAP30, ASH1L, ATF7IP, ATM, ATRX, BAZ1B, BCLAF1, BDP1, BIRC6, BLTP1, BOD1L1, BPTF, CASP8, CCDC88C, CCNL1, CDK12, CDK13, CEMIP2, CEP350, CEP78, CHD2, CHD3, CHD4, CNTRL, CYLD, DDX17, DDX3X, DDX5, DDX6, DIAPH1, DOCK10, DOCK8, DYNC1H1, EIF3A, EMB, EML4, EPB41, ETS1, FLNA, FNBP4, FUS, GBP5, GCC2, GLS, GOLGA4, GOLGA8B, GOLGB1, GPRIN3, H1-2, H1-3, H1-4, HERC1, HNRNPA2B1, HNRNPA3, HNRNPD, HNRNPH1, HNRNPU, HUWE1, IKZF3, IQGAP1, IQGAP2, ITGA4, ITGB1, JMJD1C, KANSL1, KAT6A, KMT2A, KMT2C, LBR, LCP1, LNPEP, LRBA, MACF1, MBNL1, MDM4, MSN, MT-ND6, MYCBP2, MYH9, MYO1F, N4BP2L2, NIBAN1, NIN, NIPBL, NKTR, NSD1, NUCLEOLIN, NUFIP2, OGA, OGT, PARP14, PARP8, PCM1, PCNT, PCNX1, PCSK7, PHF3, PIK3R1, PJA2, PLEC, PNISR, PNN, PRDM2, PRKDC, PRP4K, PRRC2C, PTPRC, RAD21, RANBP2, RBM25, RBM33, RBM39, RESF1, RIF1, RIPOR2, RNF19A, RNF213, ROCK1, RORA, RSRP1, SAMD9, SAMHD1, SCAF11, SETD2, SETX, SF3B1, SFPQ, SHPRH, SLC38A1, SLFN12L, SLFN5, SMARCA2, SMARCA5, SMC1A, SMCHD1, SMG1, SMG6, SNRNP200, SON, SPEN, SPTAN1, SPTBN1, SRRM2, STAT1, STK10, STK4, SUPT16H, SYNE1, SYNE2, SYTL2, TAF15, TGOLN2, TLN1, TMPO, TNRC6B, TPR, TRIP11, TRIP12, TSPYL2, TTC14, TUT4, TUT7, UBR2, USP34, UTRN, VCL, VPS13C, WNK1, XRN1, YTHDC1, ZBTB1, ZC3H13, ZFC3H1, ZNF292, ZNF407, ZNF638, ZNF644
Column: 41592_2025_2793_MOESM5_ESM.xlsx-S2_-_cGEP_Top_Genes-Unnamed_52

Paper: PMC12446064 (part 3 of 3)
